Gene lists read by software from the paper's tables and supplementary files (Rummagene). Names were converted to human gene symbols, whatever the organism studied; row order is not kept.

Genes (34): ACSL4 AIFM2 BECN1 CARD8 CASP1 CASP4 CASP8 CYLD GPX4 GSDMA GSDMB GSDMC GSDMD GSDME GZMA GZMB IL1B IPMK ITPK1 MAP3K7 MLKL NCOA4 NFE2L2 NLRP1 NLRP3 PRKAA1 RIPK1 RIPK3 SLC7A11 TFRC TNF TP53 TRPM7 ZBP1
Column: DataSheet_2.xlsx-Table_S2-Table_S2_Summary_of_programmed_cell_death-associated_genes; DataSheet_2.xlsx-Table_S4-Table_S4_The_chromosomal_location_of_copy_number_variation_in_the_programmed_cell_death-associated_genes_in_breast_cancer
Caption: (33), GSE20711 (N = 88) (34), and GSE135565 (N = 84) (35) datasets ( **Table S1**)  Click here for additional data file

Genes (19): AIFM2 CASP8 GSDMA GSDMB GSDMC GSDMD GSDME GZMB IL1B IPMK NCOA4 NFE2L2 NLRP3 PRKAA1 RIPK3 SLC7A11 TFRC TNF ZBP1
Column: DataSheet_2.xlsx-Table_S3-Table_S3_Characteristics_of_copy_number_variation_of_programmed_cell_death-associated_genes_in_breast_cancer
Caption: (33), GSE20711 (N = 88) (34), and GSE135565 (N = 84) (35) datasets ( **Table S1**)  Click here for additional data file

Genes (15): ACSL4 BECN1 CARD8 CASP1 CASP4 CYLD GPX4 GZMA ITPK1 MAP3K7 MLKL NLRP1 RIPK1 TP53 TRPM7
Column: DataSheet_2.xlsx-Table_S3-Unnamed_5
Caption: (33), GSE20711 (N = 88) (34), and GSE135565 (N = 84) (35) datasets ( **Table S1**)  Click here for additional data file

Genes (32): ACSL4 AIFM2 BECN1 CARD8 CASP1 CASP4 CASP8 CYLD GPX4 GSDMB GSDMC GSDMD GZMA GZMB IL1B IPMK ITPK1 MAP3K7 MLKL NCOA4 NFE2L2 NLRP1 NLRP3 PRKAA1 RIPK1 RIPK3 SLC7A11 TFRC TNF TP53 TRPM7 ZBP1
Column: DataSheet_2.xlsx-Table_S5-Table_S5_The_prognostic_significance_of_programmed_cell_death-associated_genes_in_breast_cancer
Caption: (33), GSE20711 (N = 88) (34), and GSE135565 (N = 84) (35) datasets ( **Table S1**)  Click here for additional data file

Genes (31): ACSL4 AIFM2 BECN1 CARD8 CASP1 CASP4 CASP8 CYLD GPX4 GSDMB GSDMC GSDMD GZMA GZMB IPMK ITPK1 MAP3K7 MLKL NCOA4 NFE2L2 NLRP1 NLRP3 PRKAA1 RIPK1 RIPK3 SLC7A11 TFRC TNF TP53 TRPM7 ZBP1
Column: DataSheet_2.xlsx-Table_S6-Table_S6_Spearman_correlation_analysis_of_programmed_cell_death-associated_genes
Caption: (33), GSE20711 (N = 88) (34), and GSE135565 (N = 84) (35) datasets ( **Table S1**)  Click here for additional data file

Genes (31): ACSL4 BECN1 CARD8 CASP1 CASP4 CASP8 CYLD GPX4 GSDMB GSDMC GSDMD GZMA GZMB IL1B IPMK ITPK1 MAP3K7 MLKL NCOA4 NFE2L2 NLRP1 NLRP3 PRKAA1 RIPK1 RIPK3 SLC7A11 TFRC TNF TP53 TRPM7 ZBP1
Column: DataSheet_2.xlsx-Table_S6-Unnamed_1
Caption: (33), GSE20711 (N = 88) (34), and GSE135565 (N = 84) (35) datasets ( **Table S1**)  Click here for additional data file

Genes (316): ABCB1 ABCC10 ABCD1 ACSL5 ADM AKNA ANKRD44 AOC1 APOBEC3G APOL1 APOL3 APOL6 ARHGAP25 ARHGAP27 ARHGAP9 ARHGEF6 ASS1 ATXN7 B2M B3GNT3 BACH2 BATF BCL2A1 BIN2 BIRC3 BTG1 BTLA BTN2A2 BTN3A1 BTN3A3 C11orf21 C3 CAMK4 CARD8 CCL19 CCL5 CCR2 CCR5 CCR7 CD160 CD19 CD1B CD1C CD1E CD2 CD226 CD244 CD247 CD27 CD274 CD3D CD3E CD3G CD40LG CD48 CD5 CD52 CD53 CD69 CD7 CD74 CD79A CD83 CD8A CD96 CELF2 CELSR2 CERCAM CIITA CLEC10A CLEC12A CLEC2D CLEC4A CLEC4E CLIC2 CMTM4 CNTRL COL6A6 COLGALT1 CORO1A CRTAM CSF2RB CST7 CTLA4 CTSW CXCL13 CXCL9 CXCR3 CXCR6 CXorf65 CYTIP DDX60 DDX60L DEF6 DENND2D DLL4 DOCK10 DOCK6 DPYD DTX3L ENO1 EOMES EPS15 ERAP1 ESM1 EVI2A EVI2B FAM117A FASLG FCER1A FCRL1 FCRL3 FDCSP FGFR1OP2 FGL2 FLI1 FLT3LG FUT3 GBP2 GBP3 GBP4 GBP5 GCSAM GFI1 GIMAP1 GIMAP2 GIMAP4 GIMAP6 GIMAP7 GLIPR1 GMFG GNG2 GP1BA GPA33 GPR171 GPR174 GPR18 GRHL2 GSDMC GTF2B GZMA GZMB GZMH GZMK GZMM HCLS1 HCST HEYL HIF1A HLA-DMA HLA-DOB HLA-DPA1 HLA-DPB1 HLA-DRA HLA-F HSD11B1 HSPBAP1 ICOS IFI35 IFNG IGFBP4 IKZF1 IL12B IL16 IL18R1 IL18RAP IL2RB IL2RG IL7R IPCEF1 IRAG2 IRF1 IRF2 ITGA5 ITGAL ITK ITM2A JAK2 KCNE3 KIR2DL4 KLRB1 KLRC3 KLRD1 KLRG1 LAP3 LAT LAX1 LCK LCP1 LCP2 LGALS2 LIMD2 LPXN LRP2 LSAMP LTB LY75 LY9 MAP4K1 MAT2B MBNL1 MCOLN2 MEI1 MFSD2A MICB MITD1 MMP1 MNDA MOB3B MS4A1 MYO1D NALF2 NCOR2 NDUFA5 NEK10 NFATC2 NKG7 NLRC3 OSBPL5 P2RY12 P2RY13 P2RY14 PAPLN PAQR8 PCDH12 PFKP PIK3CD PLA2G2D PLAC8 PNP POLI PPARD PPP1R16B PPP2R2B PRF1 PRKCB PRKCQ PRMT2IP PSMB8 PSMB9 PSME1 PTK2B PTOV1 PTPN22 PTPN7 PTPRC PYHIN1 RAB8B RABGAP1L RAC2 RASGRP1 RBMXL1 RERG RFX5 RGL4 RGS13 RHOH RNASE1 S100B SAMD3 SAMD9L SCML4 SELE SELL SELP SH2D1A SIT1 SLA2 SLAMF1 SLAMF7 SLC35C1 SLC4A7 SNX20 SP100 SPNS2 SPOCK2 SRGN STAMBPL1 STAP1 STAT4 STAT5A STX11 SVIP TAGAP TAPBPL TBC1D10C TBPL1 TBX21 TESPA1 TIGIT TLR10 TLR6 TMC8 TMEM156 TMEM243 TNFAIP8 TNFRSF14 TNFRSF21 TNFRSF9 TOX TRAF1 TRAF3IP3 TRAT1 TRIM16 TRIM22 TRPM2 UBASH3A UBE2L6 USB1 VPREB3 WIPF1 XCL1 ZAP70 ZNF101 ZNF267 ZPR1
Column: DataSheet_2.xlsx-Table_S12-Table_S12_Prognostic_analysis_of_programmed_cell_death-related_signature_genes_using_univariate_Cox_regression_model
Caption: (33), GSE20711 (N = 88) (34), and GSE135565 (N = 84) (35) datasets ( **Table S1**)  Click here for additional data file

Genes (18): AOC1 ASS1 BATF CELSR2 CERCAM GLIPR1 GRHL2 HEYL HSD11B1 IFNG KCNE3 LIMD2 PRMT2IP PTOV1 RBMXL1 SPNS2 TRPM2 ZPR1
Column: DataSheet_2.xlsx-Table_S13-Table_S13_The_risk_score_for_the_CD_Score
Caption: (33), GSE20711 (N = 88) (34), and GSE135565 (N = 84) (35) datasets ( **Table S1**)  Click here for additional data file

Paper: PMC9403178
